Paper: PMC7171491 (part 1 of 2)
Gene lists read by software from the paper's tables and supplementary files (Rummagene). Names were converted to human gene symbols, whatever the organism studied; row order is not kept.

Column: jcav11p3783s2.xlsx-AvsB-Gene_id
Caption: Supplementary table  Click here for additional data file
Genes (710): GPR78, HK2, HMGA2, ARSJ, SYNGR1, RPL37, FAIM2, DNAJB11, GUCY1B1, ENTREP1, CST6, IFIT2, ECHDC2, KLK6, SRPRB, FBLN1, MCM10, PHYHD1, GOLGA6L10, FN1, ABLIM3, DBP, ADAMTS12, RRAD, CRACR2B, LRRC26, TMEM184A, PKMYT1, CXCL12, CYP27B1, MEST, HIF3A, POSTN, HCAR3, RNF144A, HDC, AGFG2, CHN1, TMEM79, HSD11B1, INHBA, SPINK5, EPS8L2, IL36A, OSR2, RHOV, TTC22, PLAU, BSPRY, LGALS2, SLURP1, CFAP251, GLO1, MUC21, NOX4, TNFRSF12A, ZNF267, FAM107A, ORC6, PRIMA1, HLA-DQB2, ALOX12, ECM1, ZNF296, UBE2C, RTN4IP1, PPP1R3C, PTDSS1, SLC7A11, PLXNA1, FMNL2, SGIP1, G0S2, BTNL9, GBP6, ADSS1, ENDOU, C3orf52, PGLYRP3, EPHA1, MAGEA9B, LPL, TOX2, BICDL2, PLCD4, DEFB103A, CLEC5A, BNIPL, PXDN, SYBU, FUT6, FN3K, HSPA1A, VEGFD, RNF208, TENM3, CCL4L2, SMIM5, SCGB3A1, PMEPA1, TK1, C3AR1, HSD17B2, RAD51, ITPRID2, OIP5, MMP9, ATP1B2, CRNN, TANC2, PRSS27, PLEKHA6, AMH, EFCC1, RHCG, POPDC3, TDO2, CAPN6, CAV1, PIGR, PDE2A, SLC7A4, GGT6, CCT2, MAB21L4, PSMD2, P2RX1, TLR4, AZGP1, ZNF185, SAMD10, TLR2, HS3ST6, TMPRSS11B, MYO15B, KCNK7, PLEK2, SLC7A7, DEPDC1B, CRACDL, GSDME, LAMC2, HSPB6, FCGR3A, DCBLD1, SLC35B4, CCRL2, IFIT1, IL1B, LRP12, CISD2, NCAPH, A2ML1, GDPD3, H2BC11, EPS8L1, CLEC10A, TMEM39A, LPGAT1, IL1RN, KIF4A, MFAP2, UCHL1, CCL28, RAET1G, NDUFA12, ACER1, F10, SHISA2, ITGA8, NLN, TMC4, P4HA1, TMEM40, CRYBG2, KLHL7, CENPN, CCDC120, CXCL8, PRICKLE4, DYRK3, CEACAM6, COL5A2, ARHGAP40, NR2F1, CD300E, SLC7A1, ABL2, PHGDH, EDN3, AQP3, LRRN4CL, BICC1, GSTM5, TENM2, PI15, COL1A1, GPR84, CDKN2B, BEX4, OLR1, PLPP4, MLF1, CRYL1, CTTNBP2, IL1A, CYSRT1, FLT1, ENPEP, DBNDD1, MFAP4, CLEC3B, ITGB6, ARL2BP, GNG7, CAPN14, LYPD3, CNTFR, YWHAQ, CRABP2, ARHGAP11A, MAP1B, NELL2, FAM149A, SNCG, RGS4, TBX6, LDHD, SAT1, PLEKHA7, DNAJA4, GREM2, KRT78, EGLN3, ITIH5, CRCT1, LPCAT2, GCHFR, KCNK5, PLOD2, SFTA2, CMC2, STK38L, CBR3, GLIS3, SYNPO2L, CAPN5, RAD54L, MSANTD3, PODN, BARX1, HAS2, LRRC20, PTGDS, CD1C, DPT, SLC6A1, PLEKHN1, VCAN, PSMA6, ELF3, FPR2, FANCI, NCAPG2, GATA2, SPAG9, RIPK4, ARHGAP6, BZW1, CCR1, SFRP4, KLK13, DNAJA1, PADI1, CSF2, ALS2CL, PITX1, COL5A1, PLCD1, ADAM12, MUC1, RUNX1, RHOF, FAXDC2, IGFBP3, TMPRSS2, PTGER1, FXYD1, RCAN2, SMS, CMSS1, RGS11, EMP1, B3GNT3, RTTN, MAPK3, HRH1, CDH11, FCGR3B, COL12A1, RAB15, HSPA1B, TEDC2, AJM1, ADH1B, PCSK9, PLEK, ZFP36L2, GSTO2, FOXF1, ZNF365, YWHAG, MGLL, FFAR2, ENAH, ANXA9, FSTL1, TMEM45A, TJP3, BPGM, LRRC59, LOXL2, SEPTIN1, TRIP13, IL11, E2F7, S100A14, FLG, PRELP, NOXA1, PRRX1, STEAP1, CYP3A5, LCN10, CLTC, MKRN2OS, NPPC, GGH, CCNB2, KCTD20, ANTXR1, ATOH8, GIMAP1, SLC25A23, GPRIN1, IL11RA, FNDC4, LGR6, IL34, AQP9, NTAQ1, NAMPT, DEGS2, PRC1, GOLIM4, ZBTB21, CTPS1, CEP41, PPP1R1B, CCN4, NIPSNAP2, TREM1, MMP1, SYT8, KRT4, SPP1, CCNA1, ATP6V1B2, ADHFE1, C1orf210, DRAM1, CA9, RASL11A, PHLDB2, ANKRD35, CD1E, SERPINB1, GLA, CENPW, ACTL6A, OSM, TREM2, LOX, BLNK, RNASE2, KDELR2, COL1A2, EHD3, NRG1, TNNI2, DSC1, MSLN, NOP53, TGM1, N4BP3, BARX2, TPSAB1, CTSC, WNT2, FCER1A, MTURN, GGTA1, CCNE1, GALNT6, KIF26B, GINS2, POLR3F, PAX9, MPZ, RNF223, NCCRP1, UPK1A, CCL19, ADAM33, ALOX15B, TFRC, MAPRE1, TNC, FUCA2, RGS20, FCER1G, HSP90AA1, MFHAS1, WNK4, SH3BGRL2, GPT2, TRIP10, CDCA2, ENTPD7, NHERF1, ACOT9, ARHGAP10, FHL1, CALCRL, RAPH1, CLIC3, VIT, EIF4EBP3, SPRR3, VPS37A, SLC31A1, CSTB, AIF1L, CLDN11, RAB25, TXNRD1, P3H4, ADAMTSL5, SLC24A3, SLC25A15, E2F1, COL3A1, PPIL1, S100A16, HSPA8, TACR2, TFF3, CGNL1, MYZAP, DNAH17, SLC39A14, SOAT1, ZNF558, CLDN7, CLEC4A, SLAMF9, GFRA1, ATG9B, AURKA, SPAG5, HPGD, CEACAM1, BPIFB1, SCNN1B, KLF8, CYP4F12, SCG2, FNDC3B, KPNA2, GXYLT2, FLRT2, CD207, MMP12, TRNP1, PUS7, ALDH1L2, RAPGEF5, LTBP4, RNF7, S100P, PLEKHF1, LNX1, MSX2, PLD4, LYSET, TNFAIP6, HAAO, FCGR2A, GCH1, FAM3D, TICRR, COL8A1, PANX1, REEP6, DCBLD2, DYNAP, NRP2, RAI14, C1QTNF6, SCNN1G, OSMR, PTK6, CYP2E1, ZNF862, BCL2A1, MRPL15, HAS1, C1orf116, TRAM2, NDUFC2-KCTD14, MYO1B, RPN1, GEMIN2, GPR176, ASPG, CCL4, PSORS1C1, ADAMTSL4, SPOCD1, ASXL2, ESM1, NFIX, LDHA, NDRG2, RASAL1, TTC9, MMP11, CXCL5, MLPH, TENT5B, LYPD2, MUCL3, SULF1, MCEMP1, AVEN, PYCR3, C6orf132, SDCBP2, CTHRC1, POGLUT2, NEDD4, PPDPF, NRG2, KLHL5, CYP2J2, P2RX2, ITGAV, CDA, MAL, CEACAM5, KRT13, CCL14, CES2, FAM25A, PNO1, SERPINH1, MAGEA9, CFD, SPARC, PRRT1, MISP, PERM1, SLC16A10, TCEA3, CST2, GSTO1, MINDY1, SCARA5, PROK2, CRISP3, VSIG10L, ALDH3B2, TOM1L2, TNXB, RFC5, CKS2, HSPD1, GINS1, GK, LHFPL2, LPIN1, SPNS2, ARSI, TPSD1, ADAMTS14, ROBO3, RRM2, RAPGEF3, CH25H, ENC1, SLC20A1, NUAK2, CCL3L3, MICOS10, TIMM8A, MCM6, RIPK2, CYP4B1, HSPH1, HMGB3, NCOA7, PLEKHB2, CCNB1, TAFA5, CTSL, CTSG, TM4SF19, FBN2, ODC1, SELENBP1, HMGCS2, SESN2, RSPO1, SRPX, SCG5, HSPA5, ANXA5, AGRN, LRRC15, MMP3, TGFBI, CNFN, TPSB2, MRPS28, ITGA1, CDC6, CEACAM7, LYRM9, NIT2, SCUBE2, SPOCK1, COL10A1, ACP3, FAM25C, CXCL3, C16orf89, SCUBE1, RNF185, FNDC1, PPL, KLF15, COL4A1, TUSC3, CIMAP2, PGK1, GUCY1A1, CHAC1, ACTC1, FUT3, LGALSL, KDELR3, MISP3, CD164L2, SEMA3G, CLCA4, PPFIA1, PLAC9, FBXL16, TMEM132A, TCEAL3, APOL4, PSCA, RC3H1, EME1, DHRS1, EVA1A, TCF21, CDH13, EYA2, TCEAL1, CCL21, HEPHL1, ADIRF, CCT6A, EPHX2, RAET1E, MUC5B, NRIP1, ADAMTS2, FAP, B3GNT8, COL11A1, SMAGP, POU3F1, XRN2, RGS14, ACACB, VSIG2, ACOX2, UPK3B, CALU, FERMT1, FADS1, MAPT, IVL, CST1, DEFB103B, C19orf33, TM2D2, LYPD6B

Column: jcav11p3783s2.xlsx-AvsB-GeneName
Caption: Supplementary table  Click here for additional data file
Genes (709): P2RX2, CYP2E1, IL34, CYSRT1, RGS11, DEPDC1B, SERPINH1, MICOS10, KIF26B, TNXB, GREM2, CCN4, HAS2, PLPP4, ATP1B2, HSPB6, C1orf116, ARHGAP11A, SNCG, SEMA3G, MUC21, CXCL5, CFAP251, SLC31A1, FUCA2, EGLN3, MCEMP1, TICRR, ADSS1, LCN10, HSD11B1, WNT2, TRIP10, ITPRID2, PLEKHN1, ROBO3, EIF4EBP3, DEFB103A, HDC, GUCY1B1, MPZ, CCT2, PLEKHB2, SLC7A4, TUSC3, XRN2, CLDN7, TOX2, KDELR2, SLC35B4, NRG2, CIMAP2, CCL14, SPNS2, OIP5, C1orf210, PXDN, IL36A, FNDC1, GCHFR, FAP, PLOD2, GPR84, LPCAT2, PSMA6, BPGM, GSTM5, LRRN4CL, H2BC11, ASXL2, CCL4, KRT4, BPIFB1, AIF1L, ADHFE1, LGALSL, PTGER1, CAPN5, MAB21L4, FAM25A, STEAP1, CH25H, MFAP2, RPL37, UPK1A, RAPGEF5, ADAM12, COL3A1, N4BP3, CLEC5A, PSORS1C1, CDA, CFD, MSANTD3, GPR78, PLXNA1, MAGEA9B, VCAN, GSTO2, EPS8L2, MYO15B, GINS1, ATP6V1B2, CYP27B1, ARSI, RNF223, CGNL1, CCRL2, LNX1, TACR2, KLF8, SYT8, RSPO1, AURKA, FBN2, CRYL1, CDKN2B, CAPN14, SCARA5, MCM10, BTNL9, DNAJA1, PCSK9, CTSL, GCH1, PLEKHA6, CSTB, TLR2, FAM107A, PRRT1, TOM1L2, RHOV, NIPSNAP2, PRIMA1, CHN1, UPK3B, SCUBE2, DPT, ECHDC2, LRRC59, CSF2, PLEKHF1, ADAMTSL5, CEACAM6, PPDPF, RAET1G, PSCA, FXYD1, PIGR, NPPC, NR2F1, EDN3, SAMD10, MSLN, GPRIN1, EHD3, SPP1, TCEAL1, CCR1, MUC5B, AGRN, VPS37A, HS3ST6, DCBLD2, MAPRE1, CAV1, SCG5, GPT2, SCNN1G, MMP9, TJP3, NIT2, CXCL3, DNAH17, VEGFD, COL12A1, RTN4IP1, NELL2, SRPRB, CEACAM5, FANCI, RRAD, CEACAM1, GIMAP1, FN1, PROK2, CLIC3, SLC7A7, SESN2, SYNGR1, DBNDD1, AVEN, MLF1, LOXL2, FNDC3B, ABL2, HSPA1B, NDUFA12, EMP1, DEGS2, PPIL1, HSPA1A, FBLN1, KPNA2, TMEM184A, ACACB, CCL4L2, SLAMF9, TTC22, CD300E, KLK13, FERMT1, CD207, POGLUT2, MMP1, PMEPA1, MYO1B, PRRX1, RNF208, DEFB103B, RAD54L, IL1RN, PDE2A, NCAPH, ESM1, SCG2, ACER1, LYPD2, PHLDB2, TNFAIP6, TEDC2, GGT6, GDPD3, EPS8L1, CST1, TAFA5, P3H4, GLA, ALOX12, POPDC3, BARX2, CCL19, B3GNT8, ELF3, LHFPL2, TFF3, PRICKLE4, UCHL1, SMS, STK38L, TMEM132A, C3orf52, NEDD4, SCNN1B, TM4SF19, IL11, LTBP4, SDCBP2, IGFBP3, RAB15, LRP12, COL5A1, RASL11A, HSPA5, NLN, TREM1, ACTL6A, IL1A, VSIG10L, FOXF1, F10, KLHL7, HAS1, ARHGAP40, ZNF267, ANKRD35, FUT3, CLTC, TK1, ZNF185, ARHGAP6, TMEM39A, ASPG, TRNP1, TNFRSF12A, MTURN, DCBLD1, CDH11, PLD4, CENPW, KLF15, SLC7A1, GGTA1, RAD51, SFTA2, COL4A1, AZGP1, TNC, MLPH, ZNF365, ORC6, SPRR3, KCNK5, ACOX2, CCNB2, ITGAV, KCTD20, ENC1, SPINK5, PLEKHA7, ZFP36L2, OSR2, LPL, LPIN1, SLC16A10, CXCL8, HEPHL1, SERPINB1, P4HA1, ANTXR1, PSMD2, HSPD1, ENPEP, TPSD1, CENPN, RCAN2, LYRM9, NAMPT, MFAP4, FAM25C, SULF1, TCEA3, RNF7, BARX1, MEST, CDC6, LRRC15, AGFG2, LDHA, CTSG, MAGEA9, P2RX1, POU3F1, SPARC, KCNK7, FHL1, CRACDL, CTPS1, RAPH1, IL11RA, KDELR3, RIPK4, CALU, PHGDH, CDCA2, FAIM2, ZBTB21, MKRN2OS, LPGAT1, SLC39A14, RHCG, PTDSS1, SYBU, C1QTNF6, MAL, PRC1, REEP6, ZNF296, YWHAG, PKMYT1, FUT6, BZW1, MSX2, ALDH3B2, SAT1, COL11A1, PLEK, ALDH1L2, SGIP1, BLNK, ALOX15B, ZNF558, EFCC1, PTK6, HCAR3, SPOCK1, CRNN, ARL2BP, PAX9, RGS4, RGS20, KRT78, TANC2, MISP, TPSB2, PHYHD1, SLC20A1, MAP1B, A2ML1, TCF21, TMPRSS11B, MISP3, LDHD, ITGA8, TXNRD1, COL1A2, MMP11, SHISA2, PANX1, SLC7A11, CCT6A, TMEM40, PLAU, CA9, EME1, KLHL5, HRH1, NCCRP1, CLEC10A, E2F7, ENAH, GGH, TFRC, MRPL15, ODC1, LYPD6B, DRAM1, MAPK3, KIF4A, CCNE1, MAPT, PPFIA1, BEX4, PLEK2, BNIPL, ECM1, CNTFR, AJM1, GOLIM4, CRISP3, DBP, RC3H1, TENM3, GK, RTTN, CCL3L1, IFIT2, G0S2, FCGR3A, MRPS28, SELENBP1, GSTO1, CYP2J2, SFRP4, HMGA2, GINS2, PYCR3, TTC9, OLR1, CTHRC1, S100A16, TIMM8A, SOAT1, ALS2CL, HK2, LYSET, HLA-DQB2, ITIH5, CISD2, PLCD1, SPAG5, FPR2, PPL, CD1C, PRSS27, NDRG2, PGLYRP3, COL10A1, IL1B, LYPD3, ENDOU, AQP3, VSIG2, TBX6, CCDC120, DNAJA4, SPOCD1, MMP12, ACTC1, DHRS1, GNG7, WNK4, PRELP, CKS2, CDH13, EPHX2, FFAR2, CCL21, ITGA1, FLRT2, LRRC26, SH3BGRL2, HPGD, HMGCS2, S100P, OSM, FCER1G, SLC24A3, TPSAB1, PNO1, IVL, CD1E, SYNPO2L, ITGB6, CBR3, DSC1, C16orf89, CMSS1, CST6, CNFN, SRPX, RAB25, COL1A1, GEMIN2, NDUFC2-KCTD14, GXYLT2, NHERF1, EYA2, PI15, GLO1, RRM2, SMIM5, LGALS2, DNAJB11, POLR3F, LGR6, NOP53, APOL4, RAI14, S100A14, ANXA9, GOLGA6L10, GALNT6, E2F1, CYP3A5, NOX4, LAMC2, FLT1, GATA2, MFHAS1, INHBA, TMEM79, ACOT9, AMH, ADAM33, TMEM45A, FBXL16, TENT5B, CXCL12, CCL28, OSMR, RAET1E, SLC25A23, CEACAM7, TM2D2, PPP1R3C, BICC1, CLEC3B, NRG1, PTGDS, NFIX, GSDME, LOX, ABLIM3, ANXA5, PITX1, CTSC, LRRC20, PUS7, FLG, CCNB1, ATOH8, ZNF862, SCUBE1, TENM2, ADH1B, SLURP1, EPHA1, MINDY1, FN3K, PLAC9, CLEC4A, NCAPG2, CRCT1, MCM6, MMP3, PADI1, HSD17B2, C6orf132, SPAG9, NOXA1, PODN, TRIP13, ADAMTS2, ARSJ, SMAGP, TCEAL3, CYP4F12, CD164L2, ADAMTS12, MUCL3, PLCD4, CST2, ATG9B, C19orf33, ACP3, FAXDC2, GPR176, CMC2, MYZAP, GUCY1A1, EVA1A, SLC6A1, KRT13, YWHAQ, CAPN6, RNASE2, GFRA1, TNNI2, RAPGEF3, TRAM2, POSTN, ADAMTS14, RASAL1, CRYBG2, RFC5, BCL2A1, HSP90AA1, CALCRL, CHAC1, RNF185, PPP1R1B, IFIT1, ENTPD7, PGK1, CLCA4, NRIP1, B3GNT3, TREM2, COL8A1, ARHGAP10, FSTL1, BSPRY, TDO2, RUNX1, CEP41, CTTNBP2, TLR4, PERM1, CYP4B1, DYRK3, FADS1, RNF144A, VIT, ADAMTSL4, GLIS3, HMGB3, ENTREP1, CES2, DYNAP, NTAQ1, C3AR1, ADIRF, FAM3D, CRACR2B, KLK6, RGS14, SCGB3A1, COL5A2, CRABP2, GBP6, SLC25A15, MGLL, NUAK2, FMNL2, AQP9, HSPH1, NCOA7, BICDL2, RIPK2, NRP2, UBE2C, RHOF, FCER1A, HSPA8, TGM1, TMPRSS2, CCNA1, TGFBI, HAAO, FCGR2A, FCGR3B, MUC1, RPN1, FNDC4, TMC4, FAM149A, HIF3A, CLDN11

Column: jcav11p3783s2.xlsx-CvsD-Gene_id
Caption: Supplementary table  Click here for additional data file
Genes (2230): DSG2, EPN3, GUCY1A1, MED20, EPS8L2, C5orf15, PHYHIP, INKA1, ENTREP1, BAG4, SMIM13, SPRED1, MTMR6, ZNF14, FUCA2, TPPP3, NETO2, POLR1B, IFT80, ZNF587B, TMEM108, DES, SELP, DAPP1, CMSS1, STEAP1, NECTIN4, NOL10, CAMSAP3, MARS2, PKMYT1, HEMK1, TDP2, NEMP1, MRPL42, KDELR3, RAB23, DDX50, METAP2, LYPD3, CD80, ENDOU, PAX9, GFRA1, ARHGAP10, IL24, EEIG2, PHF14, FHL1, ORC6, EIF1AX, TPD52L1, BYSL, C11orf24, DLX1, IMPA2, TPSB2, COL1A2, PGRMC1, KRT13, GAL, CCDC91, MIDN, CTHRC1, TENT5B, KHDC1, LAPTM4B, SLC24A3, EVA1A, TAF1B, POLR1F, CCDC102B, CSTF1, HOXD10, LGI3, PLCD1, RFWD3, KIF11, RRAS2, GRB7, IFIT1, UPK1A, COMMD2, CCPG1, PPFIA1, GAMT, ABRACL, ANXA1, MELK, CENPN, NDFIP1, CLN5, TEC, AGRN, MRPL19, CCNB1IP1, RAET1L, LDHB, TRMT61B, RORC, EEIG1, LRP12, DEPP1, MORF4L2, TMEM87B, POPDC3, LRRN4CL, TCEAL9, FEN1, ADAMTS12, LRRC20, ARHGAP18, COLGALT1, BCL7A, ANKRD49, LOXL2, NR2C1, TCF21, CFP, PSMD10, ABCA3, LRRC34, TBC1D30, ATP1A2, SUB1, GBP5, SPINK5, RAD51, ZNF677, U2SURP, NREP, CAD, ZNF529, ZBTB1, NUP58, PIK3AP1, ANXA2, PITPNM3, COL10A1, DERL1, IKBIP, IRX2, UCHL1, APOBEC3A, RBM48, ADAMTS7, BEND6, NUP54, MSR1, KIF23, SPOCD1, MARCKSL1, BBOX1, PANX1, MITD1, CHTF18, LRRCC1, SLC35B3, PRKD3, CCDC12, CCDC3, NEDD4, GTF3C6, UBXN4, MB21D2, FKBP7, CRTAC1, SLC16A1, PPP3R1, SASH1, CIMAP2, INTS13, MAMDC2, SLC2A4, TEX30, PLOD2, CCL20, ENAH, SEL1L, CADM3, MRPS28, BHLHE41, GBP1, ZFP69, AKR1C1, CCNB2, PSMD14, ELOVL5, COQ3, CLEC4A, TNFSF10, MBTPS2, RASL12, ZBTB33, ACOT9, MUC3A, FOXQ1, OBI1, MZT1, B3GNT8, HSPH1, SVEP1, CTTNBP2, STIM1, FNDC1, POMP, ZMPSTE24, HSP90AA1, ISG15, P3H2, KCNH2, CDC45, TRNP1, STRIP2, LETM2, CTSC, F2R, LDHD, STARD3NL, CDHR1, ACKR1, TIPE3, DPY30, HDAC2, CBX7, DPM1, TOM1L2, DAAM2, PNPT1, SGPP1, ACOX2, CNTLN, LAMB3, NKRF, HOXC13, CD86, ABHD10, CXCR2, MIER3, DNAJB4, STIL, ARFGAP3, CASTOR1, LCE3E, SUPT3H, TREX1, CYBB, AHDC1, ZRANB3, CYCS, CERKL, PTN, METRNL, IFFO2, CENPA, VCAN, TF, ZBTB47, NPPC, EHD3, GPN3, FAM199X, SLC6A1, CDH11, EML4, ACOT13, DIPK2B, NCKAP5, LAG3, ERO1B, NUP62CL, GPR137B, MRPS18C, CRB3, KIF18A, CD83, C5orf34, TMEM126B, TMPO, TTC22, LY6G6C, OSGEPL1, LAMP3, FAM25G, DCBLD1, IGSF6, PDIA6, SFTA2, PPP1R13L, TTC39A, HSPA1B, CXCL11, LITAF, VOPP1, MAK16, SOX21, ITGB3BP, ALG2, TMED8, PGM5, APCDD1, PSMD12, GPR157, MAOB, TPSAB1, NXPH4, MDK, TJP3, PPP1CC, NUDCD1, RPN2, POC5, CAPN3, KIF2A, DNAJC25, GMFB, RBP7, NAT14, GTF2H2, CPAP, PRKACB, FAXDC2, MCM8, ERGIC2, PIGK, PGM2L1, CENPI, HEXB, PLSCR1, RAP2C, OAS2, SPRR1A, SDCBP2, ALG8, SP140L, SOX4, RNF222, RIGI, BLM, SNX10, GALNT16, HPRT1, MYCL, PAQR4, B3GALNT1, PTK7, SYTL1, SHLD2, CRAT, RIPK2, SCX, TGM1, SUPT16H, AGPAT4, TUFT1, BCL2A1, GLA, SLF1, PNRC2, GLIPR1, CD300LF, SPRR3, AIM2, MFAP2, MYBL2, SCARA3, P2RX1, POLD1, MTDH, IGF2BP2, BLTP3A, SCN4B, ERCC4, ITPRID2, CACNB2, ITGB1, ITPR3, PCLAF, CCN4, IFT25, GRPEL2, RBM43, PCNA, TBC1D32, FAP, ESRP2, RAB11FIP2, PXYLP1, SLC12A2, ZNF107, DTL, RCN1, MRPL3, ZNF165, THAP5, IGF2, PLEKHB1, DHX36, GMCL1, SMS, BHMT2, CCDC69, TK1, IFIT3, C11orf52, GNG10, PCSK5, CENPE, LMO7, ATP13A4, SLC25A13, CPNE7, FRA10AC1, PRUNE2, CXCL2, EPSTI1, SRP54, NLRX1, C7, EPHX1, RBIS, TSPAN7, GCFC2, JAM2, ZNF391, NUDT21, WRN, CGNL1, GINS2, MEX3A, CSRP1, NOP58, RWDD4, HSP90AB1, KRTAP3-2, HSPB6, NUP160, PARP9, FOXN2, S100A9, NFIX, UTP25, H2BC9, MAP2, MRPL1, LMAN2L, CRNN, CKS1B, MUCL3, ZNF708, CAPN5, CNOT2, KIF14, MED6, ATF7IP2, VAX2, DEGS2, SPINK7, PCNX4, SLC36A4, DNM1L, RLIM, EPHB2, TTLL3, NUP43, NRG2, SELENBP1, PI4K2B, CCNF, G3BP1, G0S2, ADIRF, KCNMA1, BATF2, COL3A1, SH3GLB2, FCER1A, PLXNC1, ECE2, EMP1, DCLRE1A, BUB1, KRT15, ARL6IP1, PPID, EEF1E1, ORAI2, HELLS, MYH14, LGALS9C, IKZF5, GNPNAT1, LTV1, LBR, ABCC4, PLEKHF2, MYLK, PDP1, ECM1, TROAP, DCPH1, KNTC1, ZNF639, LRRC58, SLPI, ATP6V1C1, MMP9, IDO1, SPNS2, CRIPT, YIPF4, ANGEL2, LYVE1, GTF2E1, ACKR4, PLK4, NCCRP1, CDC6, SALL4, INTS8, ENTPD3, IL1B, RAI2, KLF15, CLDN1, SRFBP1, STRAP, ZNF124, CLDN7, TMEM60, BPNT2, CTLA4, RRM2, ACTN4, STARD4, SNCA, ATAD2, UTP18, ELMOD2, FOXP2, PLEKHA6, TCFL5, NT5E, DCAF13, SLC25A17, COL4A1, ZRANB2, CLU, SMIM10L1, ADO, MMRN1, IGF2BP3, RNF175, CYSRT1, CHEK2, DNAJB9, TOMM20, HPS3, FOXC2, DUSP2, TCP1, IL1R2, AMTN, SCOC, ERI1, MCM6, TENT5A, ITM2A, ZNF37A, GGTA1, TM9SF3, RUNX1, TMEM167A, RHCG, SFR1, SMIM15, ANO1, KNSTRN, MRPS35, RASL11A, CCDC88A, ABHD13, HDIP1, ENY2, RALGPS1, DPT, GFRA3, EFR3A, NUS1, CILP, ADAM12, ECHDC1, FZD2, TIMM9, DEK, PDE2A, WDCP, JMJD7-PLA2G4B, NUDCD2, ARMC1, SPDL1, PMEPA1, ZBTB26, TLR2, LRIF1, SEC23A, RBMX, PHF6, FAM180A, DHX57, IFI44, PGD, TIGD7, EXOC5, NAA50, PTGES3, ZNF239, CASQ2, MMGT1, TERF1, ARHGEF10L, ABTB3, SS18L1, ZBTB7C, TMEM181, AMMECR1, TAFA5, N4BP3, INHBA, USP45, JPH2, CLEC7A, LRRC17, PMAIP1, ZNHIT6, PPP2R3C, NLK, FYCO1, IFI6, PYROXD1, PRR4, RPA3, STK17B, CMC2, GPIHBP1, HOXC8, CDA, HMMR, CYP4F12, CCRL2, BICD1, SLC25A36, BNIPL, FAM107A, CCDC159, IL11, BLNK, GNB4, LYPD1, CXCL6, FXYD1, SNRPB, RNF208, TMEM209, RUMY1, CHEK1, PLAUR, FPR3, TUSC3, TMEM267, KRT8, CCDC126, TCEAL1, ERCC6L, KIN, PPP1R14A, SPATS2, RGS19, SPP1, HOXA10, TIGAR, CYP11A1, GNS, BRIP1, SACK1G, ENTPD7, DHRS4L2, PCGF5, EN1, UBE2T, CENPV, NLN, DDHD1, RBFOX3, ABI2, BAMBI, NKX2-5, ZNF200, MOB1A, BGN, ALDH3A1, DRC11, KANK3, PIGW, SIGLEC12, ICA1, TFB2M, RNASE7, PPP1R1B, KLHDC7B, GGH, ZNF750, SLC38A6, STK3, MTBP, SPAG17, ZNF618, NCBP1, CGN, BID, ZSCAN26, APCDD1L, GGT6, PRPF40A, TGM3, GLRX2, RNF138, FNDC4, CCNC, NAA30, TPM2, HSPB2, BRMS1L, EXO1, NUDT8, MRPL15, CYP4F22, RBM41, NKAP, GINS4, MCM10, ITGAV, LGALS9B, ACTG2, ZNF260, CDCA2, TMEM132A, SLC25A32, MRPL47, PAQR8, GPN1, CBR1, ASPM, ICOS, SSR3, CRYAB, SRSF10, FSCN1, ZBTB35, ARHGAP27, CACNA1H, PGP, XAF1, HLTF, PINLYP, ITGA4, APOC2, DBI, XPOT, SNCAIP, ALCAM, TAF11, NEMP2, CCDC120, POU6F2, PLK3, YWHAG, ADAMTSL1, NTAQ1, ATP1B2, MET, AOC3, PIGP, ATG5, CNKSR3, GTPBP10, KCNMB1, CDC50A, DDX60L, USP2, RMP64, CYP2E1, TP53AIP1, DDX18, CEP57L1, TIMM17A, TRIM29, FASTKD3, FLNC, SPACA9, TEAD4, HOXB9, CHI3L1, FAM91A1, KLK14, GNAI1, RAD18, CLTB, MT1H, ZDHHC11B, FAIM, ACSL4, SMARCA5, CDK1, HSD17B12, PNCK, CCDC117, ZNF180, CLDN5, TTC32, ITFG1, DBNDD1, MPZ, GPHRA, CCNO, CIDEB, LIPT2, NPW, RPF2, CMTM6, SERPINF2, MKNK2, CYP27B1, SULT2B1, DARS2, TGM5, FMNL2, MCM4, CALHM6, CPXM1, FAM8A1, ITGA11, ACTRT3, MAML3, DRAM1, HMGA2, LRFN4, TRIP10, FLG, TRIM17, ARL4D, CCL19, MRGBP, MT1A, ZNF93, ZBTB6, GREM2, WNT5A, NT5C3A, AZIN1, XRCC2, PTPRJ, TMEM168, DPY19L1, ZNF26, POT1, HOXD11, ZCRB1, SNRPF, RANBP6, TRIP13, FANCM, CBFB, ERLEC1, ABR, TMEM38B, LSS, AMIGO2, DEPDC1B, RFC4, VIT, ZBTB2, KRABD5, HNRNPLL, GPHRB, TBX6, CCT6A, DYNAP, EPCAM, HOMER2, MT1X, PUS7L, PNO1, AIDA, PLEKHM1, ZNF300, LAMP5, DCUN1D5, UGGT1, PPP4R3B, CYRIB, PTGS2, GIPC1, PRIM2, MAPRE1, MMP11, RP9, TNS2, MYL5, TONSL, CEP78, CNFN, LPGAT1, COQ10B, WDR62, LRP6, HDAC11, L3HYPDH, NDC80, SOCS5, TRIM59, GDAP1, FAM3B, BOP1, CTSG, CISD2, ANKRD13C, NOC3L, THAP12, CUL2, TXNDC12, XPNPEP3, GPX2, ANKEF1, GGPS1, VAPB, STX1A, DSN1, YWHAQ, PKP3, DZIP3, MRPL50, KRT4, BUB3, RBPMS, ADAM33, HSP90B1, LEMD3, MYL9, LRP11, SPIN4, CCL4L2, MEST, MCTS1, SRPK1, FAM13C, CGAS, ALG6, SGO2, CIBAR1, ATP1B3, ABLIM1, C2orf69, REEP3, CD276, EXTL2, KRT31, AP1S2, PARP11, LRRC8D, NFE2L3, CBR3, PSMA3, NIP7, LLGL2, PLEKHG4B, BBS10, PABIR2, BCCIP, LRRC4, ORC4, GMPS, DDX21, CREBL2, RCN2, DCLRE1B, RBBP4, MYH11, EVPLL, TLR1, MYCN, TBC1D3L, DNA2, RNF223, ZBTB16, MLF1, HOXB7, ZNF605, CXCL13, MAGOHB, DESI2, AK6, LYPLAL1, SEZ6L2, PFDN4, COL9A3, SPINT1, F13A1, MXI1, CANX, TIA1, APOL6, YEATS4, CCL14, PRPS1, MALL, CES2, MMP13, ADAMTS1, PAK1IP1, CST1, GNLY, PHLDB3, HK1, RRS1, NICOL1, C4orf46, MAPK3, MED17, CXCL8, TSPAN13, SFN, CTSL, MME, RASAL1, GNG7, TBC1D31, IMMP1L, RUSC2, NIBAN2, ERBB2, USP18, NDUFAF4, CCDC34, XPNPEP2, GNA13, FAM25A, NADK2, PITX1, CSE1L, TRMT5, FCF1, TTC9, ZNF431, MRS2, SPAG5, SNX5, ROM1, ORMDL1, KRT17, VRK1, DUOX1, CNTNAP3, VAMP7, EXOSC9, TMOD1, STN1, COL5A2, SEMA3G, DNAJB11, SLF2, PRDX4, TRMT6, C14orf132, ARFGAP1, TIMELESS, PRDX3, IL11RA, RBM18, PPP1R3D, SMAGP, CBFA2T3, AIF1L, HDGFL3, FAM111B, TEDC2, EVA1C, KPNA2, RBM45, NUDT11, ESM1, PLA2G7, KHDC1L, ARRB1, FYB1, LCN2, CKMT1A, COA6, CSAG1, CD47, CCT5, SGO1, DLGAP5, MFAP4, LACTB, HS2ST1, TNFRSF12A, ZDHHC17, ACAA1, PADI3, CCL3L3, C1orf116, GZF1, MMP12, CEP135, EGLN3, XRN2, PRRG2, DHX33, PDIA3, HMGB3, KCTD11, GPR34, KRAS, TBX3, SLC2A6, VSIG2, SVIL, SNX6, B3GNT3, SFT2D1, SMIM5, GON7, ATL2, KRT6B, MPHOSPH9, CCR1, SLC25A40, IFIT5, EIF5A2, CRYM, RAE1, SLC9A9, OTOP3, S100A14, SEPHS2, A2ML1, TMEM67, PRELID3B, FKBP3, NBN, CALM2, TRUB1, FSD1, TOP2A, PTK6, DNAJB14, CEP43, PLA2G4B, NFYB, ELF3, SULF1, HSPB7, GDPD3, GXYLT1, DDIAS, SLC52A2, OASL, LACTB2, FBXL7, WDR89, SLC39A10, STAT1, NHERF1, RBL1, CYP4B1, SNRPB2, TTK, PTGR1, HOXC10, TIPIN, TBX1, CXCL5, ZNF765, OIP5, HLF, HAT1, DNAJC25-GNG10, FMR1, LIMCH1, FBXL22, TACR2, FXR1, DERL2, DTD2, ASPN, CSGALNACT2, SET, MMD, LLPH, SCAMP1, RAET1E, MYO1B, GSTM5, MMP3, CRACDL, SCNN1B, C15orf62, SRPX, TYMP, BSPRY, UPK3BL1, ZNF606, MMP1, ENC1, POFUT1, ETV2, FAM220A, IFT81, INHBB, TMEM230, HSPA1A, FAM161A, ACACB, PAQR5, CENPM, PRIM1, GRHL3, POGLUT1, TP53RK, LIPH, DNAJC2, ZFAND2A, ALDH4A1, GEN1, MMS22L, ADHFE1, TTI1, LMOD1, CYP2J2, UNC13B, ESCO2, DCP2, TXNDC9, ANLN, ECRG4, CDH26, LRPPRC, PID1, HMCN2, SANBR, CSAG2, ANK2, HSD11B1, LYSET, CD274, ANXA9, MGLL, LIMS1, NXT2, FADD, MYO5B, SKA2, CKMT1B, ATF2, ORC5, CIDEA, MOB1B, STAMBPL1, SLC25A23, FERRY3, TACC2, CFAP20DC, RAB3IP, ACER1, POLR2K, ETNK1, GCHFR, CENPK, SPRR2E, ARL14EP, ODC1, LYRM2, HACD3, SHROOM3, CHKA, C6orf120, ZBTB9, KIF1C, ADAMTSL4, CRCT1, MAPKAPK3, SLC5A3, EDN3, INKA2, OSR1, PMM1, ZNF510, SCRN1, PAG1, MTERF3, SGCA, MELTF, CSTF3, CHN1, LHFPL2, DCBLD2, PRKAB2, HOXC9, ULK3, VPS26A, SAMTOR, HERC5, TMEM45B, RUMY4, DUSP4, SYNPO2L, LRFN1, MASTL, CLEC10A, ASF1B, SUMO1, NUP133, SMIM8, TMPRSS4, PIM1, FLVCR1, TSEN15, LDB3, MGAT2, COL11A1, TARBP1, SLURP1, XCL1, CUL5, LPIN1, PUS7, PAICS, CEP97, SCCPDH, LOX, NUP35, UBE2C, ECHDC2, CXCL1, KREMEN2, DEPTOR, RGS16, HSPD1, CDK14, ADAMTS14, IL34, CIP2A, MINPP1, LGALS7B, KALRN, WDR72, MFAP5, FAM3D, HDC, NUP107, PPIL1, EVPL, HLA-DQB2, CAVIN2, FUT3, DDX55, CLIC4, SLC17A9, CDC7, CRABP2, CLIC3, SYNCRIP, FANCI, MACIR, AMOTL2, SDC2, NCBP2, DUSP12, KIFC1, KIF4A, GSTM2, PDE7A, RMI1, POSTN, NDUFAF6, SYBU, MISP, ACTR2, AASDHPPT, VIPR1, IQGAP3, PAIP1, CRLS1, VCPKMT, ATOH8, PTK2, GEMIN6, MAL, DMXL2, CCSAP, RPGRIP1L, NEK2, GPATCH2, RNF2, SMURF2, GPAM, TDO2, SPARC, ZBED8L, ZBED2, TESC, USP1, CENPW, HAUS6, LMNB1, SOCS4, HS3ST6, ZNF266, ZNF281, ZNF761, CDCA5, CDT1, ASF1A, SCNN1G, HTATSF1, SERPINB2, NSL1, HEPHL1, OSTM1, CAMK2N2, MAD2L1, TGDS, CHRDL1, MORN2, PLA2G5, CARD14, SPC25, DLX4, MRPS6, FANCL, ERH, KIFBP, BRIX1, MIS18A, S100A16, PDS5B, HSPA5, CENPQ, DBF4, CCDC71L, RMI2, PRMT3, DHCR24, ADH1B, DSP, ZNF365, ANKIB1, RAP1GAP, PMVK, AQP1, CSTB, POLR3F, KCNK6, PLCD4, TOM1, SDHAF3, LIMS2, ITGA6, CCM2L, ITGA8, SLC31A1, PSMA4, PRSS27, TTYH3, PHTF1, TAF1A, UGGT2, SEC61G, ACTL6A, SCLT1, ANKRD65, E2F1, G2E3, APLN, ZNF280C, CLEC2D, RDH12, EED, DSCC1, C6orf132, MYOC, NANP, PLCB1, HILPDA, CCDC80, UGT1A7, SRRD, ANP32E, SASS6, XPO1, C3orf18, HPSE2, TMEM79, SYPL1, E2F6, UBE2K, NDUFAF5, SLC6A14, ZC4H2, KIF20B, CCNJ, PPL, NYNRIN, MAP3K2, RAD51AP1, PARPBP, BZW2, CRISP3, GPX3, KIF3A, LPL, PXDN, DPY19L4, STMN1, COA7, C3AR1, GADD45G, CAPN6, RAP1B, TMED10, NDRG2, TRMT10C, PPAT, CST2, DUS4L, ZNF256, RNASEH2B, MRPL13, SHMT1, FBXL6, NAP1L1, CDCA7, LYN, GINS1, CSRNP2, PRELP, ECT2, EIF2S2, MNAT1, METTL5, AP3M2, TYW2, IFIH1, GATC, RDH11, C21orf91, GTF3C1, NUBPL, BLVRB, GPT2, STRA6, PPIG, FOXL2, KPRP, ATP13A3, FKBP14, PRNP, ANKRD46, ZNF480, PCMTD1, C3, GTSE1, OSGIN2, NAPEPLD, SMTN, ZNF75A, CTDSPL2, LIN9, TFAM, SFRP2, MUSTN1, CALB2, LIPA, PRSS8, SLC19A1, TCEA3, PBK, IFI44L, IL1RN, NUCKS1, FHIT, MMP10, PSMA7, MT1G, WDHD1, AURKA, FUT8, CDKN3, NEK7, HENMT1, TMEM70, NDC1, MICB, EMB, KRT75, PYURF, LRRC40, UGT1A4, GK, CYP2C9, SNCG, SPPL2A, TTL, SPRR2A, ACTA2, ACTR6, NRG1, TIMCC, GALNT12, DNMT3B, CCNA2, ATAD1, GLTP, WDFY1, PTPRK, TMEM106B, CENPU, CEACAM1, CPSF6, PRH2, AJAP1, RAD17, GFM1, RAD21, B4GALNT1, HSPA6, GPR146, NCAPH, CKAP2L, MISP3, POLR2H, FADS1, P4HA1, FIRRM, RAB17, ADCYAP1, IGFL1, ME2, PLEKHA7, RBBP5, NUSAP1, HSPB8, DNAAF2, MAPT, GBP6, DNAJC10, PLAU, GLS, ADCY5, ATP6V1A, FAS, CACYBP, LCE3D, LARP4, TMX1, SELENOT, FBN2, ZNF367, SLC39A8, PARP14, PCGF6, DYNLT2, SEMA3C, EAPP, COL1A1, C1D, RAMP2, SPTSSA, CEP55, UBE2S, SEPTIN5, RGS14, CERS4, SPRY2, BUB1B, DBR1, LAD1, RAD1, SLC35G1, P2RY6, CDK6, CHRNA5, BRCA1, TOPBP1, TMEM263, CCNE2, BIRC3, POLQ, EXOSC3, IL4I1, CHAC2, PLXNB1, METTL23, CSF2, KYNU, CLYBL, VAMP4, ZNF883, SLC30A1, OCIAD2, UHRF1, DIAPH3, SLC45A4, RNF139, TMEM61, TM2D2, PRMT6, MCOLN3, HMGN4, HAGHL, SNRPE, SLC33A1, NIFK, ZBTB39, TGFBI, ITIH5, TRPC6, TRIAP1, FZD6, IER5L, GCOM1, TICAM1, OGN, ZFP36, SIAH1, ITPKC, FAM25C, SCAF11, CCER2, PDK4, GALNT15, RBM3, GMNN, DNAJA1, PLA2G3, SCIN, TALDO1, FBXO45, ARPIN-AP3S2, RPS6KC1, COMMD7, VLDLR, PMPCB, ZNF707, KDELR2, SSB, SORBS1, SOAT1, DTNA, CASD1, EXOSC4, ATG9B, CHUK, CTF1, CKB, LUM, KANK1, REEP6, SESN2, MCM2, STX6, PTGDS, DRC9, KRT78, MUC21, PRTFDC1, SYNM, PMS1, CDCA7L, CYP4F3, GALNT17, NCAPG, MYO15B, MX2, RUMY3, URB2, SNRNP48, ARL6IP6, NR1D1, CFAP97, VEGFD, YARS2, MANEA, CCL24, ZSCAN12, ADAMTS2, EIF2AK2, EGR4, E2F7, APOC1, PALM, MYOZ1, SLC35B4, BHLHE40, BAIAP2, MLEC, RPAP3, KCTD14, NOP56, ABCA8, FETUB, PTPN4, DEPDC1, RFC3, SNAI2, HSPE1, TP53INP2, CLIP3, GYPC, NUF2, SBSN, RTN4R, SOX17, PRR16, ALG5, MIS18BP1, ANOS1, GEMIN2, CRISPLD1, CFAP251, XPO5, SORBS2, RUNX2, MSX1, ALOX12, COBL, MFSD8, ABAT, LSM5, TNS1, MYZAP, PSIP1, CXCL12, SRSF1, C6orf62, SLC16A6, ADGRD1, YAE1, CENPF, STARD7, UNC50, TAF2, LEPROT, GAR1, ADTRP, EME1, IL7R, ABCE1, MGME1, CD164L2, MAP4K3, C5orf22, FIGNL1, SOD3, NBEAL2, PERM1, LOC122455342, BARX2, PLK1, NSMCE4A, CCDC59, CRNKL1, JUP, DUSP9, VMA21, SPRR2B, RNASE1, RBM12B, DCAF17, CMBL, ATR, CIAO2A, BCL2L2, PIF1, GZMA, TMEM238L, PHYHD1, DHRS1, KRT6C, OSTC, STEAP1B, SIX4, SIM2, CENPH, IFI30, FAM3C, BOC, ATP11C, CCL23, HOPX, KRR1, CHML, NXPE3, ZWILCH, IVL, TNXB, UBE2D1, CNN1, PPFIBP2, PLXNA1, SPRR2D, LRR1, PFN2, SCNN1A, COL14A1, GALC, NDNF, CALML3, CXCL10, IL13RA2, CCN5, ZNF92, DUSP5, AUNIP, CMA1, WDR35, HYLS1, PRRX1, TATDN1, TBC1D24, ADAM10, SRSF6, DNAJA4, ZNF518B, MSTO1, DMPK, ZNF623, MSX2, METTL18, ZNF616, CXCL9, RSAD2, QSOX2, FNDC3B, CCNB1, ELL3, CD1C, RTP4, ANXA5, GOLIM4, ADGRE2, TSLIG2, GOLT1B, ZKSCAN4, SLIT3, PSMA6, ITGA7, HOMER1, MARCHF1, PI15, AHNAK, TGFBR3, POGLUT3, LRRFIP2, LGI4, TPSD1, DACT3, NFXL1, PI16, CFD, PGBD1, CCT2, SLC2A13, FBLN1, TMEM68, POLE2, ZNF138, TSLIG3B, CPXM2, TMEM40, CDC25C, SSR1, ACP3, ZNF189, HSPA8, TRAM1, UTP23, COL12A1, RAI14, CHST2, POGLUT2, LAMC2, LCN6, CXCL3, ZNF888, SNRPG, ANGPTL1, TBL1XR1, RMND5B, MINDY1, ATP2C1, SINHCAF, SERPINH1, SKA3, CCL8, EPOP, CYP2C18, PTCD3, FANCA, CCDC77, MTFR2, MAPK13, H4C9, PPT1, SMOC2, RGS11, SMC2, NXPH3, RASSF8, NMI, KIAA1586, GCSH, CD207, SERPINB11, SCARA5, CNOT7, MTHFD1L, DENND5B, TGS1, NCAM1, LAMA1, GORAB, THBS2, HSPA13, ABI3BP, F2RL2, GTF2H2C, KCNK7, TMEM185B, GDF11, MAB21L4, RNFT1, CD1A, OSM, ORC3, FBXO5, GSN, MKRN2OS, CDCA3, OMG, CTNNBIP1, TAGLN, SLC35A1, TRIM27, ZNF275, SAMD9L, DDX60, NUP155, TMEM33, CEACAM5, STK17A, EPS8L1, SUMO3, PRSS22, ZNF22, CRYL1, CCDC138, NAE1, THSD4, HEATR3, CLSPN, CENPL, TXLNG, IFIT2, ST3GAL6, RSL24D1, LY96, CDC27, SLC30A7, SAMSN1, PDLIM2, VSIG10L, ALS2CL, ZNF680, ADAMDEC1, DEAF1, SCAMP2, TRAPPC6B, CCNT1, DYRK3, DENR, TFAP2B, STYX, EPHA2, PODN, AGFG2, IGFBP3, ATP6V1C2, DLG2, PLEKHG6, SMTNL2, ZNF354A, VBP1, DHFR, ZKSCAN8, MTHFD2, UBTD2, NEDD1, TM9SF2, CEP290, NPR1, CALU, IL36A, CCL21, CCL4, TMA16, SENP1, PLAC9, COX7A1, NUAK2, CYTL1, EPB41L4B, ADAMTSL5, F10, BRCA2, TNFAIP6, GAB2, CDC25B, CD70, WNK4, SNAI1, TBPL1, COL5A1, TPX2, RIF1, CEP83, CKAP5, WDR53, ASB2, CCDC9B, ADCY4, BCL2L12, SAXO6, PLIN4, BCAT1, USH1G, PLEKHN1, PYGM, CCNE1, WARS1, KIF18B, RAB25, CASP3, PAPOLA, RXYLT1, SESTD1, SLC30A5, TPPP, ST6GALNAC1, KIF26B, CEP44, MOB4, RGMA, PCP4, RAB2B, ZNF614, MSH6, EPHX3, SLC5A1, ZNF33B, CCL3, NTF3, KANK2, SLC9A6, ADSS2, CKS2, APOD, OVOL1, HOXA9, RBPMS2, ANKRD35, TGFB2, CBX3, CD164, COXFA4L3, C16orf89, C8orf76, HNRNPU, CD38, MAPK12, RBBP9, MSH2, TMED7, C1QTNF6, ATG4C, TMED5, ABLIM3, RHOD, SPCS3, TXNDC16, CLEC3B, DONSON, HAS2, ZSCAN32, LNX1, RIBC2, DNAH14, SERPINE1, EBAG9, ABCC3, SYNPO2, FCGR3A, RO60, AOX1, RMDN2, PALS2, TINCR, TAF5, TIMM8A, DMTN, EPB41L4A, TREM2, ASPG, SLC9A7, LAMB4, ADAMTS8, GTF3C4, CMPK2, CHORDC1
